Source: Rummagene, which extracts columns of genes from supplementary tables. Genes are given as human symbols even where the study used another organism, and not in the table's order.

Genes (1703): TANC2, LTBP3, SLC16A7, HNRNPD, SPOPL, SLC6A13, ARHGEF10L, SLC26A6, NUDT4B, IBSP, ERBB3, SLC26A4, LRIG3, ANKRD63, PDE2A, RHOV, NYX, NCKAP5, GPR142, USP54, NLGN4Y, CRHR2, SEMA3E, CYTIP, LONRF2, ZDHHC8, HAS2, MAP6, EP300, RASGEF1C, GNB5, MSN, ASIC5, LMX1A, SPEGNB, NDRG3, CYBRD1, TENM3, ROBO3, GAD1, OIT3, SYT1, ADORA3, RP1, KCNH7, LRIT1, AGTRAP, CDC42, CHRNA1, PPIF, LONRF1, NR5A2, DDX24, FGF14, MOB2, SDC4, KCNT2, SOX13, SVIL, DDR1, ARRB2, IGFN1, PLEKHG2, NENF, SLC46A1, PPP1R3G, PRKCZ, LMX1B, KCNK13, CYP19A1, HABP2, DPP10, HTR1E, GRHL2, SELP, KANK2, KLK11, NPEPPS, TET2, CHRNA6, PPP1R16B, NLGN1, ADAM20, IRX6, PAMR1, WBP2, TLK2, ADAM28, SLC25A24, CYP4F8, SEMA4D, SIM2, SDC3, SLC26A5, HSPE1-MOB4, RBM20, SOX14, POU5F1, KCNK3, KCNV2, TSC22D3, HBM, KIF1A, SLC7A10, MYH9, ATP6V1C2, HNRNPCL2, GEM, DNAH11, ERBB4, RLBP1, HPCAL1, DNAJC4, FAM135B, AGAP4, RHOU, GPR179, CELF4, SDK2, CKS1B, NCOR1, LRIT2, SLC2A14, MST1, SKI, IGSF9B, CHADL, RTN4RL2, CPT1A, LTBP2, LSM2, KLF1, SLC30A10, POU2F3, PTPRD, IGSF9, TOP1MT, FLOT1, PDZD11, HTR1F, MYH7B, NCOR2, SOX9, TRIM3, VPS13A, LPCAT3, NHERF1, OVGP1, HTR2A, SLC2A2, ERAP2, CHI3L1, POU5F1B, GALNT10, PTPRF, CACNB1, GPR158, BTBD2, POM121C, TMEM230, SLC7A5, ADORA2B, EPRS1, OSBPL11, TRPS1, RBMS3, ABCA12, SELE, VPS13D, ACVR1, BICRAL, PIK3IP1, SLC17A9, RUNX2, USH1C, LGI2, BMP2, MOB1B, HOXA6, ZDHHC4, LINGO2, DRP2, C3, KLF18, ACVR1B, DNAH3, HOXB7, TG, PPP3R2, MEF2B, TEAD2, SLC44A2, CYP4F22, CPAMD8, KIF7, GOPC, SEMA5A, CYB561A3, CNTNAP2, LVRN, LGR4, PCSK4, EGFL8, RIMS1, SLC16A10, GRIK2, SYTL1, CHKB, GHRHR, CDON, PPIAL4A, RPS10-NUDT3, AGPS, PARD3B, LNX2, PPIAL4F, ZDHHC14, ERAP1, FAR2, INHA, LONRF3, IGLON5, WDFY4, FGF22, PTH1R, SNTG2, POU3F3, A2M, IARS1, AKT3, ADORA1, DRD1, KLF5, ERBB2, DNAH14, FUCA1, CYP3A5, PRKCI, TET1, TRAF6, NET1, SLC7A14, ETV5, MTF2, FAP, DOCK2, LEFTY2, KLF7, SIRPA, CHMP6, ARHGAP27, OBSCN, NCAM1, RPS13, EHBP1L1, USP12, DNAH5, IGFALS, PIAS1, TPO, HBE1, MANSC1, SLC17A8, FSD1, KLK10, TMBIM6, CA13, ARHGEF10, KCNA10, DMP1, PRKCA, ABCC1, GATA4, EIF4E1B, CHRNB3, GALNTL5, GSTT4, ANAPC13, LYL1, CYP4Z1, CHRND, PDE9A, TEAD3, SEMA6A, C5, ABCC5, TOMM40L, ELOVL5, DYRK3, NF2, LGR5, HCN3, HNRNPCL4, GDF15, KCNH6, RNF2, PGRMC2, DNAJB9, SCTR, LSM10, HNF4A, RNF144B, ENTHD1, NCAM2, PTPRS, MYH2, DNAH10, NDRG2, CNTNAP4, ELOVL6, FIBCD1, RIMS3, ABCG2, HEPACAM2, VCP, LGI3, ADAM8, LIPF, MYOF, TENM2, SLC16A6, SYTL3, CA14, ZFAT, ABCC2, GNB4, ARRDC3, FGF19, PKN2, CPM, DDR2, TOP1, SLC17A7, IRX5, CA12, PIEZO1, VEGFC, CES3, CIC, PPT2, OSBPL10, CALCRL, SEMA3G, CCN4, CYLD, DNAH1, SLC23A2, ARHGEF17, RNF41, KCNC2, PPP1R9A, GRIN3B, PAX1, FURIN, SLC7A2, NAV1, RNPEPL1, ADAM15, SGSM2, PGAM5, SYT3, MYH3, FGF5, PIWIL3, GDF5, NDRG1, CNTNAP5, EGFR, HS6ST1, SLC30A4, GATA3, KCNC1, HSPD1, ABCD4, PTPRQ, DNAH9, LIPI, SLC16A3, ETS1, USP46, KCNS2, SAG, RBMS2, EPX, FBN3, KCNA2, CIDEC, PDE3A, SEMA4A, HTR1A, ARRDC5, SLC22A6, PRR5-ARHGAP8, KCNK5, TM2D1, MYO5B, CYP4F3, SLC16A4, SHANK3, TSC22D2, CHRNG, NGEF, GRIA3, LGI1, MFAP4, CYGB, KCNK15, TRIR, ABCC12, SLC22A2, MPO, SYT15, ABCG1, DNAJB1, GAS2L1, SLC44A3, UST, NOS1AP, ADCY5, DSCAML1, KLF8, DNAJB7, SPMAP2L, TMEM198, C2CD2, GRIN2C, KLF17, CDK2AP2, GRHL3, ZNF284, TAL1, ABRA, ETV7, ETV2, ARID1A, HBA1, PLAG1, CYP3A43, TMTC4, CA5B, VEGFB, COPS8, CYP4A22, NR1D1, DOCK4, ADAM18, SLC16A2, DDRGK1, HTR2C, FOXN1, HTR1D, LRRC24, FER1L6, KANK3, GRHL1, GATA2, CYP4F11, PPP1R3F, CYP4V2, KCNH3, LIN9, GALNT6, GLRA2, RASGEF1A, CELF2, ZGLP1, SLC46A2, NUP133, COL9A1, ADCY6, ELAVL1, SLC22A23, MOB3B, GSTT2, MKRN2OS, FAR1, EIF4E2, TSC22D1, SYT7, CES4A, ZDHHC18, LINGO1, KCNH8, POU5F2, SPMAP2, MTUS1, GLRA3, NPAS4, ASIC4, KCNA7, MAP2, PNLIPRP2, SOX30, SLC22A9, KIF1B, SYT2, GIPR, ADCYAP1R1, SLC6A19, KLF6, UNC93A, PID1, SLC7A7, AGAP3, VSNL1, PROX2, GFRA1, IL16, ABCC11, NAV3, NUDT3, NR5A1, CORO7-PAM16, CA5A, PNLIPRP3, SIK1, SEC14L4, CHRNA7, ELOVL4, PARD3, MARK3, PDZK1, CHRD, EHF, TAL2, CPT1C, GUCY2F, GRIP1, ZNF648, SPOP, SRRM1, ARHGEF4, TRPA1, CCDC141, LINGO4, CYP3A7-CYP3A51P, ADRA2C, FSD2, ASIC2, LRFN1, STK11IP, PEX6, FGF12, SP3, HSPG2, SLC66A2, PCSK6, ABRACL, SEMA6B, DNAJC18, SDK1, SVEP1, GLI4, PDE7B, RHOQ, SEMA6D, NUDT4, ACVR2A, AFG2A, SEMA4F, SOX21, RHBG, FGF9, PPIAL4E, ARID1B, MYH1, EPN3, CHIA, NPR2, ROBO4, PHACTR1, FGF2, SHANK2, MUC4, FHOD3, ELAVL3, ABHD5, TRIM45, SLC22A24, SYT5, FGF10, DSCC1, CRTAM, TGFBR2, BAIAP3, EFTUD2, KCNK6, BMP15, GLUD1, LGI4, HIPK3, SYT12, IRX2, ACOX3, BORCS8-MEF2B, SRY, SOX3, RAB2A, SYTL4, BRSK2, ANGPTL5, PPARD, COL18A1, GRIN2B, RFX6, PDE7A, GRIK5, TMEM134, REG1A, GPC3, PDE6C, MACROD1, CHRNB1, CORO7, SOX18, RFX2, KCNK12, INTS3, SLC22A17, FHOD1, IRX4, ADGRB3, LRRC8D, LHCGR, FAM43B, PDE8B, KIF13B, SLC6A1, DNAJB14, ARHGAP9, SKOR2, EIF1AY, EIF1AX, DNAJB5, NETO1, GALNT17, CA6, CELF3, SYT4, UFD1, GALNT9, ZNF362, RNF151, ACVR2B, BTBD18, SEMA3B, NAPG, TSN, INHBC, DPP6, POC1B-GALNT4, GLUD2, PLEKHA5, ARHGEF18, SHANK1, KCNA5, HAO2, KCNH4, SLC2A4, SLC16A1, ABHD4, HNRNPC, ADORA2A, SEC14L2, ARHGEF3, PEX1, LMO1, ADAM23, SIK3, GFRA3, ZDHHC19, RPS16, CACNB4, HNRNPK, CYP4B1, PRKCD, ELFN1, MBOAT2, SLC22A4, ACAP1, GABRP, HECA, SYT9, RHD, NACC1, GFRA2, SLC7A6, GRIK4, SOX5, PKN1, CHRNA5, CCNT1, ABCG8, NCS1, FGFR1, VIPR2, MEF2A, REM2, BARHL2, GALNT5, ARHGAP21, AGAP5, GRID1, ARIH1, KLF10, CIB1, PDE5A, RNPEP, CEP170, NUDT10, HOXC6, FGL2, PRSS54, RHBDL1, PPIAL4G, PPARG, ACHE, HGF, ACOXL, FGF4, SLC25A25, ACVR1C, PRSS38, SLC26A11, PRSS3, ELAVL4, RRAD, DOCK1, VPS35L, TRAF4, CYRIA, PTPRN, PCSK1, PPIAL4D, ARRDC1, CYP4A11, SLC30A3, TAMALIN, ABCC8, KIF13A, PIWIL2, CCN1, FCN3, ADRA2B, BBX, PPP1R3A, AGAP9, BMPR1B, RAC3, DYNC1H1, NTM, SEMA5B, PPIA, IDH3A, DNAH8, CNTNAP3B, SNAP91, ADAM12, C11orf24, REM1, ARHGEF16, NT5E, GABRB3, FHL2, STARD9, FGF23, HAS1, PIWIL1, ADAM7, ZBTB45, MID1, ZDHHC9, LIPN, TRHDE, GABRR3, PPARA, LRRC26, FGF13, SLC22A12, LNX1, SOX12, NHERF4, PHF19, SLC46A3, SLC22A11, VPS13B, ZBTB39, ZNF784, SLC6A20, CYP4F2, PAX9, CPXM2, SCNN1A, RNF168, KCNA3, SLC6A11, SAMSN1, SLC30A1, EGFLAM, MRTFA, TP53BP2, RHBDL2, DNAH17, MUC1, CFAP57, CHRNB2, CA10, LSAMP, SLC30A8, KCNA4, ZNF281, HOXB6, CYRIB, EGR2, TET3, ATG7, MBOAT4, AGAP2, VEGFA, GRIK1, SOX17, DNAJB8, DNAJB12, SGSM1, COX6B2, B9D2, MYH7, PIWIL4, SOX15, LIN7A, BMP10, SLC7A4, SELENOH, ABCC9, CPN2, SOX2, NHERF2, ETNK2, ZNF8, IRX1, KCNC3, CCN2, PTPRN2, PRKCB, MYH13, KCNS1, SLC2A9, SLC23A1, PPP1R13L, GAD2, KCNA1, USP10, CIDEA, LIPJ, PTH2R, EGR4, PDE3B, TRIL, TRMT2B, PRSS48, PDE1A, RIMS4, FGF3, KLK4, GATA5, SLC6A16, HBG1, CACNB2, AKT1, GSTT2B, TSLIG1, SLC6A8, PDE1C, SOAT2, SLC16A14, LRRC70, GRB14, CPN1, FGF17, EXT1, KCNF1, PHKB, GALNTL6, PER2, SDHC, SLC16A5, SOX4, AKAP12, LEO1, PDZD2, TENM1, SYNJ2BP-COX16, DNAJC5G, CREBBP, RHBDF1, GATA6, AGRN, ADAM30, GLP2R, WBP2NL, VAV2, BAIAP2L2, SLC26A8, SYT17, GCGR, GABRQ, SCNN1G, FGF20, PTK7, MOB1A, TXNIP, BMPR1A, MYPN, PKN3, DNAAF10, MBOAT7, INHBE, POU6F1, DDX46, ROBO1, FOXRED1, SOAT1, RIMS2, SLC26A9, USP1, GRID2IP, EIF5B, EYS, CELF1, FSHR, TMTC3, CNTNAP1, HMCN1, NPAS3, SEMA3D, ARRDC2, SYT10, FGF7, COX15, FGF16, ARHGAP1, SLC17A2, KCNK2, SLC7A11, HOXA7, GRB10, RASGEF1B, NLGN3, SLC25A23, PROX1, INHBA, CCNT2, GABRB2, RALA, PTBP1, EIF4E3, CA3, CHKA, VLDLR, DMD, GAS2L2, PIEZO2, BARX1, EGR3, CES1, HBQ1, CYB561, HCN1, EEF2, MYO5A, VPS16, DAZAP1, GALNT7, EPAS1, PHOSPHO2, OPCML, TSHR, VBP1, KANK4, HIPK2, KCNIP3, APOH, GALNT11, PHF1, MUC12, PCSK7, ACAP3, CHRNA3, KCNIP1, UNC93B1, KCNK16, HBZ, GFRAL, INHBB, ATP5F1E, C4A, DNAJB4, GALNT3, CPT1B, GLP1R, CNOT8, CPE, SYT11, ETNK1, SLC25A26, MSI1, ELOVL3, HCN4, MB, CHRNA2, NECAP2, ABCC10, BAIAP2, NSMAF, USH2A, IDH3G, ARR3, FGFR4, A2ML1, MBOAT1, NR2E1, PIAS3, ELF3, TGFB3, HS6ST2, LRRC8E, SLC2A5, HEPHL1, LRG1, NACC2, GAS2, HBG2, ENPEP, SLC8A1, MOB3C, ATP5MF, SYTL5, PIAS2, BLMH, DLG5, ARHGAP8, SLC6A3, DFFA, MYH11, DBH, ZBTB9, GAS2L3, ADRA2A, SELL, ADAM21, SVOP, TRAF1, WDFY3, SLC17A4, PGRMC1, PTBP3, ADAMDEC1, PLEK, SLC30A2, GRIN2A, TRRAP, RHCG, PPP3R1, ZBTB1, FGF21, SOX7, ANGPTL7, SLITRK3, SLC16A13, BARX2, CPXM1, NPAS1, EZR, DSCAM, KLK9, PHACTR4, ACAP2, SEMA3A, LRRTM2, LPO, RTN4R, CPZ, BOC, NUDT11, SLC17A3, HIPK1, SEC14L1, ELOVL1, RHOJ, SLC6A12, KCNG3, GRIA1, FBN2, GSTT1, C4B, HNRNPLL, PXDNL, CYP4F12, PDE4C, KCNK17, ABCC3, MYH15, HOXA5, ZNF142, PDGFRA, VTA1, LINGO3, SLC17A6, MUC5B, SIRPG, KIRREL3, EIF4E, RTN3, GZMA, SEMA3C, HBD, TRIM2, ZNF296, DNAH7, BACC1, ZNF221, TRIM56, EFL1, LNPEP, HS6ST3, ABCC4, NR2E3, HNRNPAB, SATB2, GRIN3A, TRAF2, TBXAS1, GABRR1, ISL1, WDR81, TGFB2, OSBPL9, GRID2, SLC25A16, ETV4, MOXD1, GADL1, PHACTR3, ASIC3, GABRR2, CHRFAM7A, HAS3, ATOSB, FMN1, SLC17A1, SLC16A12, GRIA4, TESC, GRB7, SOX8, MPV17L2, SAMD5, TRIM36, EPN2, GALNT15, AJM1, ATP5PB, PATJ, ARHGEF1, CNTNAP3, CES5A, TSC22D4, SLC17A5, ABCC6, ABCG4, UNC13D, CNOT7, CIDEB, SLC6A6, SEC14L3, KCP, KANK1, UTRN, PER1, MYH6, FSD1L, GPC5, CSAD, ROBO2, MRTFB, SDC1, KCNIP2, PCSK5, CFTR, RAPH1, PRKCE, PHACTR2, BOP1, MEF2C, MPV17, SEMA3F, PPP1R13B, CNTN2, FLOT2, GDF2, LOXL3, LTBP4, SYT8, PPIAL4C, BTBD1, GRIN2D, POU2F2, RALB, PPIAL4H, PDE6A, GABRD, XRCC1, CPD, MYO5C, CELF6, NPR3, HPCAL4, LIPA, EPN1, SLC6A17, ADAM22, KIF27, TTN, LIPK, SOX1, RHCE, AKT2, TMTC1, OSBPL8, NCKAP5L, RFX1, GALNT14, PIAS4, ARRDC4, DNAH12, CHRNE, PTPRE, BMP3, VPS13C, KCNS3, ATP5PD, PRKCQ, SLC8A3, RUNX1, RHOF, IDH3B, ELOVL7, RHOG, SLC2A1, CUX2, DNAJC3, SLC22A14, CANX, KCNG2, BICRA, CHP1, PPP1R9B, EGR1, ELAVL2, SIRPB1, GALNT18, DYRK1A, SLC71A2, TRIM67, KCNT1, ZMIZ2, HTR1B, POU2F1, GALNT1, NLGN4X, LRRC52, CA9, TENM4, CNTN4, PDE1B, GALNT8, EPHX3, FGFR2, DNAJB2, ABCA2, SLC22A3, VIPR1, HNRNPDL, ABCG5, HMCN2, KLF12, SLC6A7, HTR2B, AZU1, PPP1R3E, FNDC3B, POU3F4, ADRA1D, MYH8, PNLIPRP1, SLC23A3, DYTN, APBB1IP, ELFN2, CA4, FGF6, CHRNA9, ABCA3, RIF1, FBLN5, SATB1, KLF4, KLF2, SLC7A8, GALNT4, SOX11, FRMPD2, SLC6A15, HNRNPL, ETV1, TOMM40, PLEK2, MARK2, FAM43A, ADAM29, SLC6A14, DNAJC21, SLC22A1, FGL1, CLINT1, BCL11A, HIPK4, DNAJC14, SLC16A11, ANKIB1, SEMA4G, SGK2, RBMS1, SEMA7A, DNAH2, CA7, PDE4A, C1orf226, ADAM33, SIRPB2, DGAT1, KCNK1, PHOSPHO1, PPP1R16A, CIB4, COX6B1, SLC6A4, BCL11B, FOXN4, EXTL1, PCSK2, ETV6, RAC1, GALNT13, VAV3, PDE4B, DOCK5, C2CD2L, NEGR1, TEAD4, CHIT1, SLC22A8, LGR6, GNB2, PPP1R3B, CRHR1, DYNC2H1, FGF11, SEC14L6, SLC25A41, PDE4D, SLC8A2, LTBP1, CA11, LYSMD2, ADAM2, FCN1, BCAM, APPBP2, DAZ2, GNB3, DNAJB6, LRRC8C, ANKRD50, CHI3L2, THBD, THOC5, RFX4, KCNIP4, RDX, FAM135A, GDF10, ZNF341, ATOSA, RHAG, RUNX3, BRSK1, GPRIN1, KCNK7, PTPRC, TGFBR1, LEFTY1, FGF8, PTPRA, SCNN1B, SLC22A5, GRIA2, HEPH, ISL2, TLK1, CEL, AGAP1, GUCY2D, SLC25A42, CALCR, CKS2, SEMA4C, DYRK4, MERTK, DYRK1B, CES2, ADAM17, TRIM46, NRROS, ADAM32, GABRB1, ARHGAP23, HBB, KIRREL1, CHAD, KCNK18, LRIG2, TMTC2, HOXB5, PPIE, LDHD, SLC22A31, DRD5, KCNU1, GRIK3, FMN2, RNF4, PRSS55, ACVRL1, IARS2, SNTG1, ZDHHC5, SDC2, ABCD2, HBA2, HAO1, CNKSR1, HNRNPCL3, DNAJC7, KCNK9, PTPRG, GALNT12, LMO3, ABCD1, DNAJB13, SP5, CP, HIF3A, CHP2, NPR1, SHOC2, ATP6V1C1, ANPEP, SLC44A4, NDRG4, SEC14L5, CACNB3, MYH14, SPEG, SLC22A13, CYP4X1, DYRK2, CYP3A4, MARK4, PRKCH, PDE11A, ADGRG7, NLGN2, FUCA2, ETS2, SNAI2, GDAP2, KLF3, SLC2A3, C3orf49, SLC6A2, KIAA1217, RFX3, ZBTB24, CARNS1, TGFB1, SP1, CCNK, HIF1A, SLC16A9, ELOVL2, NPHS1, MTUS2, POU4F3, PDZD7, ZNF560, KCNA6, TRAF3, GUCY2C, MOB4, MYH4, KIRREL2, SLC7A1, GLRA1, FNDC3A, BMP4, SLC22A16, MID2, SKIL, FGFR3, SIM1, ZBTB7A, KCNH2, NETO2, POU3F2, SOX10, SLC44A5, PLEKHG1, WHRN, RTN4, LRRC57, SUSD2, AMHR2, GFRA4, HNRNPCL1, KLK12, SLC2A7, RALYL, ELF5, PPP1R3D, SLC22A7, SYTL2, GPR139, BARHL1, CUL9, BAIAP2L1, SLC22A15, SLC6A9, SLC22A25, MTIF2, TEAD1, KCNC4, OBSL1, COL15A1, NSF, PXDN, GNB1, ADAM9, MANSC4, SIK2, RAC2, CASZ1, OTOF, ZNF646, ZNF423, GDF6, CUX1, DPP4, PGF, ERMP1, SGK1, SRCIN1, LIN7C, CA8, MYOCD, GATA1, SASH1, SCNN1D, SLC7A9, OSBPL5, ZMIZ1, ARRB1, LIN7B, FER1L5, MACROD2, GZMK, SEMA4B, ZNF277, AFG2B, PTBP2, RHBDL3, HS2ST1, PTPRZ1, PALLD, PICALM, PPP1R3C, AGAP6, ADAM19, TRIM9, CADM2, SLC2A11, SYT6, NR6A1, CCN6, PDE8A, CHRNB4, PXMP2, MYLK, DNAH6, CFD, PRKCG, NODAL, FGB, CLGN, KCNV1, VEGFD, GDF3, LYSMD1, FGF1, TRAF5, KIF1C, LMO2, MATN2, NAV2, RNF144A, GALNT16, RCHY1, NR1D2, CDK2AP1, POU3F1, PAPLN, CA1, HOXC5, MSI2, ARHGEF15, ADCY1, TRMT2A, SYT13, RALY, SLC16A8, MATN4, SLC44A1, SLC7A13, GDF7, FCN2, SGSH, LRIT3, VAV1, CD276, CNTN6, MYH10, CTBS, ZNF576, HNF4G, GDF9, FBN1, PER3, GRIP2, LRP8, PZP, USP53, POU1F1, LYST, CELF5, PDE10A, MEF2D, CHRNA4, ADAM11, SASH3, TANC1, DOCK3, LDLR, CD109, ZNF311, CCN5, SNAI3, SEMA6C, RING1, PDE6B, PNLIP, SLC22A10, FGF18, NVL, SLC6A18, ASIC1, RAB2B, MPDZ, BMPR2, RFX8, KCNK10, C8orf44-SGK3, MUCL3, ABCD3, IRX3, CCN3, SLC7A3, LIPM, DYSF, SLC6A5, MEAF6, SYNJ2BP, BCHE, GDF1
Column: elife-82459-supp4.xlsx-Supplementary_File_4a-Unnamed_19
Caption: human orthologues of the genes associated with cardiac trait means and CVe in flies (**Supplementary file 4a and d**)  Comparisons and enrichment analyses between fly and human GWAS for cardiac traits.(a) Fly cardiac mean genome-wide associations studies (GWAS) genes (Supplementary file 1f) and corresponding human orthologues identified with DIOPT. (b) Fly cardiac mean GWAS genes and corresponding human orthologues associated with cardiac disorders. (c) Fly cardiac mean GWAS genes, and corresponding human orthologues associated with CAD. (d) Fly cardiac CVe GWAS (Supplementary file 3a) genes and corresponding human orthologues identified with DIOPT. (e) Fly cardiac CVe GWAS genes and corresponding human orthologues associated with cardiac disorders. (f) Fly cardiac Cve GWAS genes and corresponding human orthologues associated with CAD. (g) Headcounts of fly mean GWAS genes for which human orthologues have been identified in human GWAS studies (moderate and high rank), and hypergeometric distribution calculations. (h) DGRP lines analyzed. (i) Other fly lines used in the study

Genes (105): SLC25A26, EHBP1L1, MANSC4, FHOD3, GFRA3, MBOAT1, NDRG4, TTN, AGAP5, MYOCD, RFX4, SLC22A23, SLC16A12, GNB4, HOXC6, HOXC5, KCNH2, MEF2D, FGF1, BAIAP2, SLC8A1, GATA6, NDRG2, IRX4, NAV2, UST, MYLK, SYT10, CA8, RBMS2, CNKSR1, GALNT8, RNF151, PHACTR1, KCNA7, KLF12, SOX15, FGFR1, KCNA2, FGF5, LGR5, GOPC, ADAM11, CNTNAP2, SOX5, DNAH10, RBM20, HSPG2, PRKCA, CACNB2, OBSCN, TSC22D2, ANPEP, CELF1, ERBB4, TRIM2, SP3, PROX1, CHRNA1, RHBDL1, MYH11, ACHE, CASZ1, SLC2A1, SLC23A1, PPP1R3B, PRKCD, FNDC3A, NPR3, CCDC141, GATA4, MYPN, FNDC3B, C8orf44-SGK3, ZMIZ1, LTBP3, DBH, KLF5, KCNIP4, SPEG, HCN4, SKI, SEMA3F, BCL11A, ZDHHC5, NOS1AP, MYH7, LRIG3, CREBBP, SEMA3C, MYH7B, ACVR2B, FGFR2, GRIK2, PDE3A, RNF144B, GRID1, EPAS1, MYH6, SOX4, SLC30A2, PALLD, HTR2A, BMP2, SGK1
Column: elife-82459-supp4.xlsx-Supplementary_File_4b-Unnamed_20

Genes (26): CFTR, CALCRL, DNAJC7, LIPA, KLF4, PRKCE, KCNH4, VEGFA, FNDC3B, RAC1, SEMA5A, RASGEF1B, KCNK5, B9D2, PHACTR1, FURIN, PLEKHG1, FGF5, PDE5A, TGFB1, TOP1, SKI, HNRNPD, SLC22A4, PALLD, ABCG8
Column: elife-82459-supp4.xlsx-Supplementary_File_4c-Unnamed_20

Genes (1579): CYP4F22, KCNN2, KIRREL1, PLA1A, LRRN3, AGAP5, RASGEF1B, SCYL2, SYT9, ABCC9, RASGEF1A, MYO1B, SLC6A13, SOX2, THAP6, BBX, GRK7, CYP4F11, NFU1, SLC16A5, UGT1A1, KDR, SDK1, EPB41L2, KCNMA1, POU4F3, HNRNPUL2, CHRNB2, POC1B, SLC6A6, ADGRB3, ADAM20, MAML1, PTPRB, PACSIN1, KIF26A, BATF2, TOX3, ESRP1, POU2F2, SLC8A2, RNF17, RYK, GPCPD1, CNN3, CYP4X1, ANP32A, SLC16A13, SLC22A2, SLC6A12, SFRP4, HNRNPH1, NETO1, LRRN1, KCNA5, DSG2, MAGI1, ATP5IF1, HNRNPD, TAGLN2, PLN, CYP4V2, ADAMTS13, GPR158, RIMS3, TSC22D4, MSTO1, NPBWR1, PDE3A, MFSD6L, SOX10, SEMA6A, PHACTR4, DSG1, SIX4, SLC6A19, CHD4, DBH, TRIM3, CDC20B, SLC4A10, RCCD1, HELZ2, ABCG1, RNPEP, ALDH1L1, ATF7, PPIE, DOCK2, RGL4, SEMA3C, EGFLAM, SLC22A1, KIF18B, CNGB1, TOX, CELF3, C5orf15, SLC6A17, DEK, ALDH1A3, ABCC1, POU3F2, ENKD1, DND1, SIM1, FGD3, DOCK10, MUC16, KLF12, SIX1, CYP4F12, POU2F1, TULP3, EPB41L4B, THAP1, LNX1, CHRNA5, HPSE2, FGD6, MPP4, DDR1, CDK17, SOX15, SOS1, SEPTIN3, MOXD1, ATRIP, FAT2, ABCC12, SCN5A, HOXA5, FASTKD2, PPM1E, SCN8A, IRF2BPL, BRPF1, RCBTB2, SHD, MCM4, PDZD7, COL18A1, LIPH, NR6A1, SEPTIN14, SOX8, SYNGR4, RCBTB1, SEMA5A, ZNF821, TPBG, CADM4, ZNF296, SOX9, SLC22A16, HMG20B, BATF, LRFN1, ADCY2, USH1C, CACNA2D2, CTSW, C1GALT1C1, RIMS4, ZNF609, ELAVL2, CNGA1, SOX1, RGL1, CSF1R, GLUD2, PLEKHG4B, FFAR4, LSAMP, HDC, SCN3A, GDF6, CYP4B1, SKIC8, IL36R, NHERF2, IL1RAPL1, MCUB, CACNB3, SEMA4B, SLC22A4, KCNK5, SLC2A1, LINGO1, NPHS1, EN2, PCSK4, ZNF784, PTPRH, ERBIN, HOXB6, ADAMTS6, CHST7, CTSV, ANP32B, IFT52, SYTL5, MYO1A, NSMAF, TAGLN3, GDF3, INSR, TRIP11, PRSS3, RBFOX3, HMGB3, ARHGDIG, CHRNA3, DOCK7, GPC3, ELF3, SLC22A31, BAIAP2L1, SEC14L5, PCSK5, ELAVL1, RHOQ, RIMS1, FASTKD5, TMTC3, PTPRG, PDE4A, PNLIPRP3, ADAM28, CA13, SOX13, RBFOX1, MLLT10, GDF10, GUCY2F, SYT8, IGSF9, ELF1, EXD1, MBNL3, WFDC6, PUS7L, ZBTB39, KLF5, FURIN, GAS2L2, UGT1A10, CA10, ADAMTS2, PCDHB1, KIF26B, TIMP4, ZNF608, SEMA5B, NCOA1, SYT2, HDAC6, PCGF1, ZBTB12, GPR180, TJP1, CELF6, CLPP, MBNL2, IDH1, HIF1A, AGAP6, HPCAL4, IRX6, XPR1, CA11, RUNX1, SLC2A2, TDRD15, F11R, PHOX2A, SLC16A6, CHRFAM7A, SLC5A10, GDF2, TMTC1, GRSF1, ZNF518A, CDK6, CADM1, DCHS2, PDE4D, KCNA6, ZBTB1, LIPG, SVOP, SYT1, CHRNA4, EPB41L5, BCAM, SLC4A11, TAGLN, IGSF9B, DSC2, SEPTIN4, OBSL1, ETV7, SLC7A9, PRICKLE2, CA14, AGAP3, SLC17A7, KCNU1, HOXA2, VGLL4, JADE1, APBA3, PDE8B, MYPN, SDK2, NPR3, PSMB8, ADAMTS9, ADAMTS7, PPP1CB, KCNIP1, MATN2, SEC14L1, SEMA4F, BMP7, JDP2, CYP3A7-CYP3A51P, ELAVL3, CNGA2, G6PD, OBSCN, MYLK3, PHF21B, FAM135A, FBLN5, DUS1L, APBA2, ATF2, TJP2, TRHDE, OTOG, APBA1, CD86, SLC2A5, NALCN, PSORS1C2, MCM8, HERC1, FSD1, CACNA1D, NR2E1, PHOSPHO1, ZFHX2, CELF5, SYNCRIP, CHD5, AGRN, FLT4, HNRNPU, CNGB3, DOCK11, SLC16A8, ABCC6, DCHS1, DDC, PNLIPRP2, CIMAP1A, TDRD5, KLF3, HNRNPH3, HMCN1, MCU, ADAM21, ADAM11, TULP2, NETO2, UPF1, CYTIP, ABCG8, FAM135B, ACADM, TRMT9B, POC1A, TINAGL1, CCDC157, SLC41A3, BCL11A, LYST, IL16, SEMA3G, SLC5A1, SLC1A1, KCNT1, MFRP, MTUS1, UBTF, CHRND, DOCK8, NCAM2, RXFP2, SLC16A10, LRP2, ARHGEF9, SLC6A20, CDK2, SCN11A, MYLK4, TDRD6, USP21, PPM1A, UGT2A3, NPR1, KATNB1, MYO1D, LITAF, CELSR3, PIWIL1, SLC1A5, CHDH, HOXC5, ADAM17, TDRD7, FBN3, DOCK6, SYT7, KANSL3, HMG20A, CIMAP1C, UGT2B28, ARHGEF10, LHX4, SCNN1A, RAPGEF2, HS6ST2, GRID2, IL1R2, ADAMTS3, STARD8, MFSD6, RAC1, SLC1A4, SLC6A18, ACSF2, RAPGEF6, UBL4A, ADAMTS16, HMGB1, PPP1R16A, IL1RAP, UGT1A8, PNLIPRP1, KCNA2, IL18R1, UNC13C, CCN2, ACAP1, SLC22A23, TGFB2, ABCG5, SEMA4G, SEPTIN8, TULP1, STK17B, FZD6, SLC16A14, SLC2A14, DHRS11, PHACTR1, PPM1N, CYP3A5, PLEK2, ABCC8, ACADSB, NHERF1, SEC14L4, ACADS, TFPI, POLR3D, BAZ2B, SKOR2, ADAM8, PLEKHA5, PDE9A, ALDH9A1, EPB41L1, UNC13A, DSCAML1, CCN4, UGT2A2, CHRNB3, ALX1, JADE2, PPP1R9A, CA12, WHRN, SLC2A11, MYLK2, PTPRD, PCGF5, SERTAD2, MSI1, TPSD1, ABCB7, ADRA2A, ADRA2B, TES, NCBP2L, CDH15, HIF3A, WDFY3, MTUS2, CADM3, LHX3, NR2E3, LRRN2, KCNIP4, PARD3, TLN1, FASTK, ATP5PF, CYP3A43, ADAM23, CTSL, NCOA2, CIMAP1B, SYT13, ADAM29, ERAP1, SNX15, LRIT3, CTSF, WDR27, PKD1L3, LIMS4, BMP4, STARD13, FAT1, GAS2, NOSTRIN, PAPLN, NEK9, SLC4A4, FLT1, POU2F3, SCN1A, SOX21, SLC22A14, MATN4, SEPTIN6, ZNF485, SEPTIN2, COL15A1, DDR2, HOXA3, SEMA6D, DPP10, SLC22A5, CCN3, PREX1, ASIC3, FZR1, MYCBP2, BICRA, ADRB1, UBL4B, ADAMTS10, PLOD1, SLC6A4, SRCAP, MPP7, SLC17A6, GUCY2C, WFIKKN1, MTERF2, MYO1C, SPINK6, FRMD5, SLC1A2, DCAF10, ZNF311, ARHGEF4, UGT1A4, SYTL1, SYNGR3, SLC16A3, SETX, FLNB, SIX5, KCNA1, PIWIL3, BMP2, MYLK, ARHGDIB, ADAM10, AVL9, PPP1R16B, LRIT1, LEFTY2, LRP6, EPAS1, LHX1, DUS4L, BMP15, CDK14, FRRS1, ABCC3, SHE, DPF3, HPSE, MCM2, SLC4A1, SYNJ2BP-COX16, SLITRK3, FHOD1, TIMP2, PDE4C, UGT1A5, EPB41L4A, CHRNA6, DGKI, POU1F1, CDK15, GUCY1A1, SLC6A8, SLC7A8, PTPRC, BMI1, SLC4A7, ANP32D, L1CAM, NHERF4, ANKRD29, ADAMTS17, HMGB2, LRP5, DOCK3, ADCY4, CACNB1, EPB41, NDUFB8, MUC4, HNRNPR, KIF13A, HOXA6, SCRIB, MAN1A2, ZNF518B, PPP1CC, SLC16A2, UGT2B10, FHOD3, PCSK6, GDF7, GPR139, PPP2R5C, RIN1, FST, CDH23, ASIC2, UNC13B, SCGN, TRIM9, CYP4F3, STOML3, TTN, ADAMTS8, UBTFL1, CA5A, CHRNA1, SIX2, HDAC10, SCNN1D, NAXD, MAN1C1, ERMP1, GRK6, GLUD1, SLC5A3, PHF14, NKX1-2, PDE4B, PGM2L1, DPF1, ABCA3, SLC1A7, LMO3, CNTN6, SLC7A10, CALB1, SLC22A24, KCNA7, NRF1, KCNK17, CACNA1S, GPR142, SLC5A5, CLMN, TIMP3, SYT17, SLC8A3, SCN9A, SLC16A11, GRK5, UGT1A7, KIF1A, ALX3, ZNF71, PTPRA, SLC41A2, LRRC1, VWF, ARHGEF10L, RAP1GAP, MYO1H, SLC22A8, SLC2A4, PLEKHG4, IGFN1, IRF2BP2, SYT3, ENPEP, CHST3, DGKZ, RBFOX2, NPEPPS, HDAC1, BRPF3, SOX3, CHST4, SPATA13, DOCK9, FLNA, SEPTIN10, UGT2B11, GUCY1A2, ZNF597, ALDH2, ABCC2, SPOP, PSMB11, CLEC4F, KDM4B, UGT8, THAP2, PXDNL, SP5, SLC1A6, SEC61G, THAP8, SOX12, BTF3, EPPIN, KIAA1755, SP3, SLC22A3, RHOF, LMO2, CYP4F8, TIMP1, ABCA2, GALR2, A1CF, RGL2, LRRC7, SOX4, SLC6A2, IRX1, MCM6, TSC22D2, MAGIX, TPM1, PPP1R9B, SCN10A, RIF1, BAIAP2, KLF1, FAT3, SYT11, SLC4A5, MAN2B1, PATJ, UGT2B17, FOSL2, KIF13B, UGT1A3, SLC17A8, ELF2, RBAK, SLC39A3, GALR3, SOX17, PPP2R5E, ADAMTS18, SLC5A7, WDR81, MPP3, ALDH3B1, KCNIP3, SLC39A2, LRIT2, SEMA6B, PDZK1, KCNT2, FAP, PHF21A, SYTL3, HNRNPH2, SLC39A1, ABCG2, FZD10, PTPRO, SPEG, EHF, CNGA4, STK17A, ADAM2, ADAMDEC1, RUNX3, SKIL, THAP7, LCORL, CIC, PALLD, LRBA, SLC6A9, ZFHX4, SLC17A3, MCM9, EFCAB14, CA1, FZD8, SMC1B, TMEM165, LIMS1, MAML2, FZD7, RXFP1, ALX4, FZD9, BMP5, SLC22A25, KIF3C, KCNN1, CADM2, HDAC7, SEC14L6, DPP4, SYAP1, TRIM67, SEMA7A, CHL1, KLF2, SEPTIN7, USP2, IVD, RHOG, LMO1, WDFY4, DOCK1, CXXC1, FZD2, TMEM65, RBM46, NOS1, KIRREL2, SLC22A15, PNLIP, NT5E, WDR7, HS2ST1, ADAM15, PCSK2, GDF1, ZNF106, NCOA3, SUSD2, PPM1G, PRICKLE1, FZD5, ADAM32, SCN2A, MAN2B2, CA6, ANP32E, LIMS2, POU3F1, CDK16, KLF10, KDM4A, SLC5A2, CHRNB1, C6orf15, EPB41L3, FASTKD3, SLC4A9, ABCG4, PROKR1, ZNF704, RAC3, TGFB3, PLOD3, ADCY3, SLC6A5, HDAC9, THAP3, CHRNA7, ELF5, KLF17, SLC5A11, FA2H, ASIC4, EPPIN-WFDC6, PTPRZ1, GAS2L1, HS6ST1, MSMB, PLOD2, DRGX, KCNK7, SLC16A1, SEMA3B, TINAG, SYNGR2, ALDH1B1, PROX2, SLC6A1, SEMA3E, SAMD14, TUB, MOSPD2, DLC1, FOS, DLG5, SLC7A3, CPHXL, KIRREL3, SEPTIN9, KLF4, FGD4, AIRE, CPSF1, GCDH, TMEM250, RASGRF2, AGPAT2, SEC13, CACNA2D1, IRF2BP1, CYP3A4, ADCY5, DAZAP1, RIN3, DRC7, SVIL, RUNX2, ZFPM2, NDNF, BMP8B, KCNK10, ARHGEF40, CIMAP1D, KDM4E, SEMA4A, KCNA3, QRFPR, NOS3, SLC7A13, PACSIN2, SYT5, FOSB, COL13A1, SLC4A2, SLC22A6, MTERF1, RLBP1, SOX14, SLC17A4, FAT4, MAML3, ADAMTS12, PTPRJ, SCN4A, SLC22A17, HOXD3, IGF1R, IRX5, COMMD3-BMI1, NCBP2, BMP6, CYP4F2, TRIM71, IL1R1, TUT7, CNKSR1, KLF18, SRY, ASIC1, OIP5, TLN2, ADAMTSL2, APAF1, KLF8, ZC3H10, LNX2, NWD1, PDP2, SAV1, SLC4A8, ESRP2, PRICKLE4, ZFPM1, HNRNPAB, IL18RAP, LRP4, ZNF724, TSKU, LTBP3, DSC3, POU5F1, PPP2R5D, SLC2A4RG, SLC7A6, TFAM, RNF220, TEP1, LRRC25, IL1RAPL2, DMD, DAG1, FLOT2, CYP46A1, ZFHX3, CELF4, LCOR, KCNK18, KCNK12, STRAP, PRSS1, HOXB7, SLC16A12, ADCY1, PSMB5, HNRNPLL, HDAC5, JADE3, SYT10, SYT12, UGT2B7, PDX1, VSIG10L, THAP4, LVRN, FZD4, MPO, GFI1, NCLN, GRK2, CELSR1, OSR1, PPP2R5B, MCM7, ZGRF1, GABBR1, CHST1, GDF15, SLC16A4, LENG8, USH2A, SEMA3F, ADAM12, IARS2, RAPGEF5, LNPEP, RBAK-RBAKDN, CYP4A11, CNN2, SEMA3A, NAGA, MYPOP, CYP19A1, CHST2, SPINT4, CACNA2D4, CDK3, RAPGEF3, POU3F3, SATB1, UPP1, CDK18, ADAMTS4, IARS1, ADAM7, PUS7, CHRNA2, CCN5, RCC1L, PXDN, TJP3, MCM5, PRB3, SLC5A8, PHOSPHO2, BTBD18, MAGEL2, ADAMTS5, RASGEF1C, ALKBH8, SLC1A3, PTPRS, IFT56, SLC7A2, CALB2, BRD1, SLC17A1, CNN1, GARNL3, DSG3, HNRNPL, VSIG10L2, GRK3, SERGEF, ABCC5, RIN2, ABCC10, VCF1, ADAMTS20, IRX3, PTPRE, FSD2, PCGF6, ADAMTSL4, SEPTIN11, MPDZ, DSCAM, EPX, SLC22A7, KIF19, TNKS2, MYO1F, ADAM9, HMCN2, UST, MID2, TRIM46, H6PD, SYNJ2BP, ADAM18, RNPEPL1, CTSS, SLC6A14, NPHS2, BAZ2A, RIMS2, PDE3B, MSI2, RBM47, IRX2, ALDH1A2, HMBS, TONSL, ASIC5, BMP10, CA9, IGLON5, NTM, TBXAS1, POU5F1B, PGM2, SLC5A12, SYNE1, KCNIP2, IRX4, CDK4, ARHGEF25, SYNGR1, CACNA1C, ZNF510, SHB, NPAS1, SPOPL, HOXC6, PP2D1, KIF1C, SEMA4C, CCKAR, CACNA2D3, PCSK7, PCSK1, ALDH1A1, PARD3B, KDM4D, GAS2L3, ADAMTS14, FAR1, CDK1, MAGI3, LMCD1, GRK4, RMC1, SYNE2, SEMA6C, ADAMTS1, SLC5A4, SOX7, SLC6A15, CCN1, TRIM36, RCC2, DSC1, SAE1, ADCY7, HS6ST3, OSR2, SYTL2, GLA, PTPRQ, RHOU, AGAP9, CELF2, FZD3, SLC2A7, KCNK16, SLC7A14, MID1, RAC2, ADRA2C, BATF3, ADAM22, CDIP1, SKI, MZT1, CFAP61, SLC6A11, CTSK, SLC7A7, SPINK5, GOPC, EP400, NF1, IL33R, LPO, ALDH3A1, UPP2, NFKBIA, SMO, CACNB4, NPLOC4, NBEA, AGAP4, SOX18, ARX, NAE1, SEMA4D, PHACTR3, PPIF, TNKS, CA3, UGT1A6, CENPE, RSF1, POU3F4, TMEM145, NODAL, SLC22A13, UGT3A2, ATF3, MAN1A1, ARHGDIA, KCNK6, PPM1B, CDCA4, DRP2, SLC5A9, NFASC, CELF1, TOX2, SCNN1B, TPBGL, GDF9, NRCAM, CFTR, MAGI2, SLC8A1, TGFB1, SLC22A9, ELF4, RHOJ, SLC16A9, FOSL1, HECA, TPO, SLC17A2, USP45, MIS18A, NCAM1, CNTN2, SIX6, MIOX, PDGFRA, EYS, RCC1, ARL14EPL, SLC2A9, ADAMTS15, PDE8A, SP1, AGPAT1, SHF, ACAP2, ELAVL4, UGT2B15, MUC5B, ZBTB16, SCN7A, KIF18A, SCNN1G, FGD1, UTRN, ADRA1B, HPCAL1, KCNK1, CHST6, ARHGEF17, GRK1, FASTKD1, PROX1, CFAP44, ACAP3, KISS1R, RINL, KDM4C, PIWIL2, UBE2G2, TSC22D1, PLEK, SLC16A7, HOXB2, KIT, CDC20, ZNF114, ADAM30, SIM2, KCNK15, SLC7A4, MYO1E, ADRA1D, ABCC11, PRICKLE3, KCNN4, ACSF3, ZBTB9, CHD3, CELSR2, LHX5, BAZ1B, SIGIRR, ALDH16A1, PCGF2, LPL, KCNA10, MAGEC1, ADCY6, GRIP1, UGT3A1, HOXB5, TRIM2, HERC2, TMTC4, TMTC2, TRMT61A, DOCK4, SLC5A6, NEGR1, TENT2, BMP3, ATP5F1E, USP8, CNGA3, ADAM33, ALDH3A2, SLC17A5, TLNRD1, TAMALIN, CA4, GRID1, ARHGEF39, PIWIL4, HOXA7, FUZ, SEPTIN12, RALGDS, KCNK9, LEFTY1, FGD2, RPS6KL1, SEC14L3, LRP1B, ABCB6, SLC7A11, SLC41A1, FLG, CREB5, USP16, GPR179, CHRNB4, BCL11B, FAR2, LRP1, GUCY2D, TFPI2, CAMKMT, RAPGEF4, DSG4, SLC7A1, RPS6KC1, PRDX5, POU6F1, SLC17A9, HOXB3, PHOX2B, PALS1, MYO1G, DOCK5, FRZB, FLOT1, VSNL1, SLC6A7, CDK5, PPM1F, RHOV, STOM, SIX3, VEGFC, FLT3, FRMPD2, SEPTIN1, KCNK2, PROKR2, ERAP2, CNTN3, SPINT3, ADAM19, ZBTB45, OPCML, PPP2R5A, PCGF3, AGAP2, MBNL1, INSRR, PHACTR2, ADCY8, SYTL4, PDZD11, CCN6, KCNK3, PPP1CA, LIMCH1, FBN2, LITAFD, ARFGAP3, PDGFRB, ZNF395, SATB2, LIPC, SIRPB2, SLC4A3, SYT4, KLF7, GDF5, CUBN, UGT1A9, SLC2A3, GFI1B, SEC14L2, TSC22D3, UGT2B4, GFM2, KCNK13, CTSZ, CHRNE, MLLT6, HNRNPDL, MUC6, PTPRF, SOX11, NFKBIB, CACNB2, HNRNPUL1, TPM4, WDSUB1, SLC22A12, NPR2, CTSC, RGL3, ZBTB37, NPFFR2, RPGR, DPF2, GRID2IP, FLNC, CYP4Z1, ABCA12, EN1, PRDM15, MCM3, ANPEP, GPC5, KLF6, FRRS1L, FRMD3, FBN1, MERTK, HNRNPF, SLC6A16, C1GALT1, PACSIN3, TDRD1, ADAMTS19, SMC3, PKD1L2, DPP6, NPAS3, CDC42, UBE2G1, MYO6, HDAC4, GTPBP6, KCNN3, BAIAP2L2, PDZD2, FASTKD4, NSF, CNTN4, KIF1B, PREX2, FZD1, NCS1, REELD1, ABCC4, ALDH1L2, NOS2, KCNA4, SLC7A5, TMEFF2, WDR72, KIF3A, ETV6, IDH2, BMP8A, DNAJC14, TPM2, USP14, NFKBIE, GABBR2, NKX1-1, FSD1L, CHRNG, SLC22A11, CA5B, BTF3L4, KIF3B, SEMA3D, POU5F2, CYP4A22, AGAP1, CACNA1A, SLC22A10, SEPTIN5, CHST5, ZBTB24, RAP1GAP2, RAPGEFL1, TPM3, CITED4, CCKBR, STOML1, LIPI, BICRAL, SLC6A3
Column: elife-82459-supp4.xlsx-Supplementary_File_4d-Unnamed_8

Paper: PMC9668334 (part 2 of 3)
